Gene lists read by software from the paper's tables and supplementary files (Rummagene). Names were converted to human gene symbols, whatever the organism studied; row order is not kept.

Genes (394): KCTD7 NTHL1 TMEM265 PRRT2 MAZ METTL9 SMG1 DCTPP1 TUFM HMOX2 RSL1D1 SPTSSA SCNN1B TSR3 PALB2 KNOP1 FUS METTL27 PRR14 GSG1L LIMK1 MDH2 GFER PRKCB COQ7 ABCA3 CPPED1 HIP1 PRSS53 ALG1 ARHGAP17 VKORC1 CCDC154 BCL7C ATXN2L DCUN1D3 BCL7B ZNF205 EMP2 TFAP4 IGFALS SH2B2 SEZ6L2 LYRM1 CLN3 TMEM219 ZG16 NPW GTF3C1 CACNG3 HSPB1 ZNF668 NAA60 ERN2 TMEM186 PLA2G10 E4F1 CLDN6 EME2 CRYM TVP23A DNASE1 ZNF689 RPS15A SEC14L5 GTF2IRD1 ACSM5 CCL24 PPP4C FLYWCH1 ZNF200 IL4R GUSB PTX4 TBC1D10B PHKG2 SOX8 PKMYT1 POR RBBP6 MSLN GTF2I ABCC6 XPO6 GNPTG BCKDK EEF2K LAT2 CCL26 GPR139 ZNF771 MGRN1 ACSM4 STX1A TPST1 TBX6 NSUN5 SLC5A2 SBDS IGSF6 MRTFB PLK1 UNKL CCT6A AQP8 CLDN4 ALDOA PMM2 METRN ACSM3 KREMEN2 TMEM120A DNASE1L2 TRIM50 ZKSCAN2 NFATC2IP ZNF688 POM121C CLDN3 BRICD5 RNPS1 CASTOR2 ATP6V0C POLR2J CRCP SDR42E2 SH2B1 PRSS33 GGA2 ITGAM RBFOX1 YPEL3 AHSP MSRB1 CEP20 ZNF646 GSPT1 TGFB1I1 PRKRIP1 BOLA2B IFT38 TXNDC11 MPV17L BAZ1B SHISA9 CCP110 MYH11 CDIP1 QPRT GLIS2 SPSB3 IL32 KATNIP TELO2 MAPK8IP3 SEPHS2 YWHAG HS3ST2 CTF1 ANKS3 RPS2 PHKG1 ACSM1 ZNF629 NUDT16L1 ZNF500 TMC7 NDUFB10 TLCD3B DNAH3 TNFRSF12A TSC2 ZNF768 NMRAL1 UMOD RCC1L PDZD9 PRSS22 CORO1A AMDHD2 BUD23 CD2BP2 CHTF18 TRIM72 ANKS4B VPS37D SLX1A RNF40 IFT140 ZG16B CRAMP1 SSC4D ZNF75A ZNF48 SOCS1 HS3ST6 CHCHD2 PRM3 SGF29 NCF1 KCTD5 CDIPT TNRC6A MARF1 FBRS CLEC19A TMEM114 HS3ST4 LITAF STUB1 RFC2 PRSS27 JMJD8 HCFC1R1 STX4 CFAP119 PAQR4 OTOA SCNN1G TRAF7 ATP2A1 MYL11 SNX29 TBL3 IQCK RRN3 UBN1 MEIOB GDE1 ABAT NUPR1 FZD9 PDILT HSD3B7 ZSCAN10 CREBBP TNFRSF17 TNP2 NLRC3 RPL3L TMEM248 GP2 ZNF597 DTX2 ORAI2 EARS2 GRIN2A INO80E FKBP6 METTL22 DNAJC30 TBL2 EIF4H VWA3A ERI2 CALN1 TPSB2 ZNF598 MVP MLXIPL GDPD3 ITPRIPL2 LAT IL27 ERCC4 ZNF213 ZNF263 FBXL16 LCMT1 USP31 HIRIP3 SRCAP NOXO1 KCTD13 TMEM270 ITGAD CHP2 NTN3 TEKT5 ABHD11 PRSS36 ROGDI ANTKMT ARMC5 SRL DNAJA3 HAGHL CIITA PDPK1 EEF2KMT SPNS1 TMC5 UBFD1 RABGEF1 BFAR CLDN9 MRPS34 THUMPD1 USP7 SPN TRAP1 GPRC5B SBK1 CASKIN1 PGP ECI1 DOC2A CLIP2 ABCC1 NSMCE1 PDXDC1 SYNGR3 NDE1 ITGAL ZP3 ERV3-1 ATF7IP2 SLC5A11 RABEP2 RAB26 ASPHD1 SRRM3 PKD1 ZC3H7A NUBP2 ALKBH4 APOBR STYXL1 NIPSNAP2 ZP2 RHBDD2 SETD1A HAGH MEFV PRSS8 FAHD1 FLYWCH2 CDR2 CLEC16A PRM1 WDR90 STX1B CCDC78 ARL6IP1 POLR3E PSPH MAPK3 SSTR5 ELOB NUPR2 LDAF1 COG7 MLST8 CD19 KDM8 CUX1 PARN ELN THOC6 ADCY9 CIAO3 NAGPA NUBP1 LMF1 KIF22 RMI2 GLYR1 IL21R VKORC1L1 FBXL19 SLX4 SYT17 TBC1D24 SUMF2 TIGD7 UBALD1 BAIAP3 CARHSP1 LRWD1 XYLT1 CCNF BICDL2 UBE2I SNN ORAI3 NTAN1 GALNT17 DCTN5 ITGAX KAT8 RHBDL1 ZNF174 PPL PAGR1
Column: 12864_2020_7314_MOESM5_ESM.xlsx-ROH232-Gene_Name
Caption: autosomes were observed. Mean proportion of SNPs in ROH island ranged from 0.02 ± 0.1**5**  Additional file 5

Genes (8): CNTN6 PPP4R2 PDZRN3 GXYLT2 SHQ1 CHL1 CNTN3 CNTN4
Column: 12864_2020_7314_MOESM5_ESM.xlsx-ROH208-Gene_Name
Caption: autosomes were observed. Mean proportion of SNPs in ROH island ranged from 0.02 ± 0.1**5**  Additional file 5

Genes (38): SERPINA12 SERPINA10 VRK1 SLC24A4 SERPINA6 SERPINA1 SERPINA5 DDX24 LGMN SYNE3 GSKIP ATG2B BDKRB2 PAPOLA DICER1 BDKRB1 LYSET CHGA PPP4R4 ASB2 BTBD7 UNC79 SERPINA11 GLRX5 TCL1A SERPINA4 OTUB2 BCL11B GOLGA5 GSC TCL1B ITPK1 SETD3 FAM181A RIN3 AK7 UBR7 CLMN
Column: 12864_2020_7314_MOESM5_ESM.xlsx-ROH205-Gene_Name
Caption: autosomes were observed. Mean proportion of SNPs in ROH island ranged from 0.02 ± 0.1**5**  Additional file 5

Genes (31): TLNRD1 TMC3 RASGRF1 APBA2 STARD5 ENTREP2 MORF4L1 MINAR1 TMED3 KLF13 NSMCE3 CTSH IL16 PCSK6 FAH CEMIP TJP1 BCL2A1 MPHOSPH10 MTMR10 CFAP161 TARS3 FAN1 TM2D3 ARNT2 ANKRD34C MCEE ABHD17C TRPM1 ZFAND6 MESD
Column: 12864_2020_7314_MOESM5_ESM.xlsx-ROH200-Gene_Name
Caption: autosomes were observed. Mean proportion of SNPs in ROH island ranged from 0.02 ± 0.1**5**  Additional file 5

Genes (57): ZSCAN2 SEC11A RCCD1 MAN2A2 TM6SF1 SAXO2 KIF7 MESP2 GDPGP1 PLIN1 VPS33B ZNF774 RHCG CPEB1 PDE8A BTBD1 ZNF710 TICRR FES IQGAP1 ABHD2 POLG WHAMM RPS17 WDR73 PEX11A MESP1 MEX3B SH3GL3 ALPK3 MFGE8 ANPEP PRC1 IDH2 ACAN WDR93 FURIN CIB1 HAPLN3 ADAMTSL3 UNC45A BLM HOMER2 NGRN SLC28A1 SEMA4B HDDC3 NMB FSD2 ZNF592 CRTC3 RLBP1 RAMAC AP3B2 BNC1 ARPIN FANCI
Column: 12864_2020_7314_MOESM5_ESM.xlsx-ROH199-Gene_Name
Caption: autosomes were observed. Mean proportion of SNPs in ROH island ranged from 0.02 ± 0.1**5**  Additional file 5

Genes (41): FASTKD5 SIGLEC1 PTPRA NOP56 TMEM239 TGM6 SIRPA TMC2 VPS16 STK35 PANK2 SLC4A11 ADRA1D CPXM1 GFRA4 ADAM33 MAVS CENPB PCED1A CDC25B RNF24 PDYN IDH3B EBF4 PCMTD2 DDRGK1 OXT GNRH2 AP5S1 TGM3 ITPA MYT1 UBOX5 SMOX AVP HSPA12B SNRPB ATRN GINS1 MRPS26 SPEF1
Column: 12864_2020_7314_MOESM5_ESM.xlsx-ROH163-Gene_Name
Caption: autosomes were observed. Mean proportion of SNPs in ROH island ranged from 0.02 ± 0.1**5**  Additional file 5

Genes (157): GLTPD2 TAX1BP3 EMC6 NXN SLC43A2 PRPF8 FGF11 TMEM256 ATP2A3 BCL6B TLCD2 SMTNL2 ACADVL DOC2B SCIMP MIS12 EIF4A1 SMYD4 DERL2 ARRB2 RILP GOSR1 TLCD3A ZNF232 HIC1 CD68 ENO3 PFN1 TMIGD1 RPA1 GP1BA SHPK SERPINF2 POLR2A TNFSF13 DNAH2 CAMTA2 SCARF1 MRM3 ASGR2 AIPL1 TM4SF5 INPP5K YBX2 SENP3 SMG6 DVL2 YWHAE EFNB3 SPNS2 SERPINF1 SHBG WSCD1 TXNDC17 SOX15 PITPNM3 BHLHA9 XAF1 ITGAE NLRP1 SLC2A4 NCBP3 CAMKK1 DLG4 GPS2 VPS53 WRAP53 ZFP3 VMO1 TNFSF12 WDR81 CPD GGT6 RPH3AL C1QBP PAFAH1B1 RPAIN SLC16A13 RTN4RL1 TMEM95 KIF1C SLC35G6 TRPV1 ABR EIF5A DHX33 ATP1B2 GEMIN4 SRR P2RX1 METTL16 ALOX12 ZBTB4 CLUH PSMB6 OVCA2 TIMM22 TRARG1 UBE2G1 MED11 TRPV3 SLC13A5 GLOD4 CHRNB1 SPEM1 MPDU1 CXCL16 MYBBP1A ANKFY1 ASPA PIMREG PELP1 NEURL4 KCTD11 P2RX5 RABEP1 MED31 ACAP1 SLC16A11 NUP88 RFLNB SGSM2 CLDN7 MYO1C ZZEF1 TNK1 TEKT1 SLC25A11 FXR2 SPATA22 MINK1 CHRNE CTDNEP1 TP53 PITPNA KIAA0753 DPH1 HASPIN ELP5 PLSCR3 GABARAP PHF23 SPNS3 TSR1 NLGN2 CTNS ZMYND15 RNASEK RNF167 RAP1GAP2 MNT CRK INCA1 PLD2 SPAG7 FBXO39 SAT2
Column: 12864_2020_7314_MOESM5_ESM.xlsx-ROH143-Gene_Name
Caption: autosomes were observed. Mean proportion of SNPs in ROH island ranged from 0.02 ± 0.1**5**  Additional file 5

Genes (18): ELOC JPH1 SBSPON LY96 KCNB2 TERF1 STAU2 RDH10 TMEM70 GDAP1 LACTB2 EYA1 PI15 TRPA1 XKR9 MSC UBE2W RPL7
Column: 12864_2020_7314_MOESM5_ESM.xlsx-ROH125-Gene_Name
Caption: autosomes were observed. Mean proportion of SNPs in ROH island ranged from 0.02 ± 0.1**5**  Additional file 5

Genes (59): QSOX2 RPL7A RNF224 PAEP CEL EGFL7 PMPCA NDOR1 SARDH STKLD1 GBGT1 LCN9 GPSM1 TPRN SURF1 AK8 ADAMTSL2 TSC1 VAV2 FCN1 CCDC187 SURF4 MYMK SURF6 INPP5E OLFM1 SLC2A6 SEC16A LHX3 COL5A1 RALGDS FAM163B SSNA1 GFI1B CAMSAP1 AGPAT2 RNF208 NOTCH1 SURF2 TMEM210 NACC2 ANAPC2 SLC34A3 TMEM203 ENTR1 GTF3C5 CACFD1 KCNT1 MED22 BRD3 ADAMTS13 DNLZ GLT6D1 UBAC1 SNAPC4 SOHLH1 CARD9 ABO REXO4
Column: 12864_2020_7314_MOESM5_ESM.xlsx-ROH51-Gene_Name
Caption: autosomes were observed. Mean proportion of SNPs in ROH island ranged from 0.02 ± 0.1**5**  Additional file 5

Genes (93): CKS1B SLC39A1 MEF2D DCST2 SHE SNAPIN SHC1 SYT11 S100A1 S100A2 SLC27A3 TMEM79 RAB13 MTX1 UBAP2L UBQLN4 CLK2 RPS27 ZBTB7B MSTO1 LELP1 TDRD10 FLAD1 PBXIP1 S100A16 NPR1 PGLYRP4 AQP10 PYGO2 HCN3 UBE2Q1 GATAD2B TPM3 ENTREP3 BGLAP KHDC4 CHTOP RAB25 TSACC KRTCAP2 GON4L HAX1 SCAMP3 INTS3 LMNA ADAM15 EFNA4 FDPS IL6R ARHGEF2 DPM3 RUSC1 JTB ADAR DAP3 MEX3A PKLR LAMTOR2 TRIM46 PAQR6 DENND4B SLC25A44 DCST1 NUP210L KCNN3 S100A8 ASH1L SSR2 EFNA1 CHRNB2 GLMP GBA1 MUC1 SMG5 ILF2 S100A9 RIT1 SLC50A1 S100A5 S100A4 EFNA3 RHBG CCT3 PMVK IQGAP3 S100A3 ATP8B2 PRR9 CRTC2 SEMA4A CREB3L4 THBS3 RXFP4
Column: 12864_2020_7314_MOESM5_ESM.xlsx-ROH11-Gene_Name
Caption: autosomes were observed. Mean proportion of SNPs in ROH island ranged from 0.02 ± 0.1**5**  Additional file 5

Genes (16): SERPINB12 PHLPP1 SERPINB11 BCL2 SERPINB5 SERPINB10 VPS4B RNF152 ZCCHC2 CDH20 RELCH SERPINB7 SERPINB13 TNFRSF11A PIGN KDSR
Column: 12864_2020_7314_MOESM5_ESM.xlsx-ROH231-Gene_Name
Caption: autosomes were observed. Mean proportion of SNPs in ROH island ranged from 0.02 ± 0.1**5**  Additional file 5

Genes (10): PANX1 TAF1D CEP295 FAT3 HEPHL1 SLC36A4 VSTM5 MTNR1B MED17 DEUP1
Column: 12864_2020_7314_MOESM5_ESM.xlsx-ROH216-Gene_Name
Caption: autosomes were observed. Mean proportion of SNPs in ROH island ranged from 0.02 ± 0.1**5**  Additional file 5

Genes (27): CCDC152 PAIP1 RPL37 C9 RICTOR DAB2 ZBTB35 HMGCS1 OSMR CARD6 LIFR PRKAA1 TTC33 EGFLAM PTGER4 GHR MROH2B SELENOP C6 NNT FBXO4 CCL28 C7 NIM1K FYB1 PLCXD3 OXCT1
Column: 12864_2020_7314_MOESM5_ESM.xlsx-ROH185-Gene_Name
Caption: autosomes were observed. Mean proportion of SNPs in ROH island ranged from 0.02 ± 0.1**5**  Additional file 5

Genes (9): PLCB4 JAG1 PAK5 PLCB1 SLX4IP MKKS SNAP25 ANKEF1 LAMP5
Column: 12864_2020_7314_MOESM5_ESM.xlsx-ROH156-Gene_Name
Caption: autosomes were observed. Mean proportion of SNPs in ROH island ranged from 0.02 ± 0.1**5**  Additional file 5

Genes (30): UBE4B TMEM201 CLSTN1 DFFA VAMP3 H6PD KIF1B PEX14 ERRFI1 UTS2 GPR157 RBP7 SLC45A1 LZIC CA6 CORT SLC2A5 PIK3CD TNFRSF9 CASZ1 SPSB1 PARK7 ENO1 CAMTA1 SLC25A33 PER3 PGD RERE CTNNBIP1 NMNAT1
Column: 12864_2020_7314_MOESM5_ESM.xlsx-ROH153-Gene_Name
Caption: autosomes were observed. Mean proportion of SNPs in ROH island ranged from 0.02 ± 0.1**5**  Additional file 5

Genes (41): NUCKS1 RBBP5 RUMY1 TMEM81 SLC45A3 FCAMR CD55 IL10 NFASC NUAK2 IKBKE YOD1 RAB29 SLC60A1 CR2 CFH TMCC2 DYRK3 PM20D1 IL20 PFKFB2 EIF2D C4BPB MAPKAPK2 IL24 KLHDC8A FCMR SRGAP2 RAB7B DSTYK PLEKHA6 ELK4 AVPR1B SLC26A9 PIGR IL19 C4BPA SLC41A1 CR1L LEMD1 CNTN2
Column: 12864_2020_7314_MOESM5_ESM.xlsx-ROH149-Gene_Name
Caption: autosomes were observed. Mean proportion of SNPs in ROH island ranged from 0.02 ± 0.1**5**  Additional file 5

Genes (27): RHOJ MNAT1 SIX6 L3HYPDH KCNH5 WDR89 DAAM1 SGPP1 SIX1 GPR135 SLC38A6 PRKCH DHRS7 PPM1A SIX4 RTN1 PPP2R5E HIF1A TRMT5 CDC50B SYNE2 CCDC175 JKAMP SYT16 GPHB5 PCNX4 SNAPC1
Column: 12864_2020_7314_MOESM5_ESM.xlsx-ROH108-Gene_Name
Caption: autosomes were observed. Mean proportion of SNPs in ROH island ranged from 0.02 ± 0.1**5**  Additional file 5

Genes (43): TMEM129 SLBP CPLX1 UVSSA POLN SH3BP2 PDE6B LETM1 HAUS3 SPON2 TMEM175 NOP14 HGFAC ADD1 CFAP99 GAK FGFR3 PIGG IDUA HTT ADRA2C MSANTD1 SLC49A3 NELFA SLC75A1 RNF4 CTBP1 LRPAP1 GRK4 ZFYVE28 HMX1 DGKQ DOK7 FAM193A CPZ PCGF3 ASPNAT TRMT44 NSD2 MAEA ATP5ME RGS12 FGFRL1
Column: 12864_2020_7314_MOESM5_ESM.xlsx-ROH100-Gene_Name
Caption: autosomes were observed. Mean proportion of SNPs in ROH island ranged from 0.02 ± 0.1**5**  Additional file 5

Genes (31): RGP1 ATOSB RUSC2 UNC13B STOML2 MSMP FAM221B ARHGEF39 DNAJB5 RECK GLIPR2 CA9 CCDC107 NPR2 TMEM8B TESK1 TLN1 SPAG8 GNE CREB3 TPM2 PHF24 HINT2 SIT1 CCIN CIMIP2B GBA2 CD72 PIGO RNF38 CLTA
Column: 12864_2020_7314_MOESM5_ESM.xlsx-ROH38-Gene_Name
Caption: autosomes were observed. Mean proportion of SNPs in ROH island ranged from 0.02 ± 0.1**5**  Additional file 5

Genes (38): HECTD3 DPH2 B4GALT2 UROD MUTYH MMACHC TOE1 KIF2C PLK3 SLC6A9 BTBD19 IPO13 PIK3R3 ST3GAL3 PTCH2 PRDX1 TESK2 DYNLT4 BEST4 TMEM53 AKR1A1 GPBP1L1 TMEM69 ERI3 ATP6V0B CCDC24 KLF17 CCDC17 DMAP1 RNF220 HPDL RPS8 ARTN KLHL27 MAST2 EIF2B3 NASP ZSWIM5
Column: 12864_2020_7314_MOESM5_ESM.xlsx-ROH2-Gene_Name
Caption: autosomes were observed. Mean proportion of SNPs in ROH island ranged from 0.02 ± 0.1**5**  Additional file 5

Paper: PMC7788743
